Paper: PMC8639584
Gene lists read by software from the paper's tables and supplementary files (Rummagene). Names were converted to human gene symbols, whatever the organism studied; row order is not kept.

Column: Table_4.xls-Table_S4_ceRNA-mRNA_Symbol
Caption: networks consisted of 4 DElncRNA strands, 4 DEmiRNA strands, and 8 DEmRNA strands ( **Table S4**)  Click here for additional data file
Genes (8): ACBD7, CENPN, DLX6, DNA2, FANCA, MEX3A, OPRK1, TOP2A

Column: Table_5.xls-Table_S5_TF-TF_Symbol
Caption: 16 DElncRNA strands, 37 DEmRNA strands, and 20 transcription factors ( Figure 9A and **Table S5**)  Click here for additional data file
Genes (20): BCL3, E2F1, ERG, ESR1, EZH2, GABPA, GATA2, HEY1, MYC, NFKB1, NFYB, NR2C2, RAD21, RARA, SIRT6, SMARCC1, SPI1, SREBF1, STAT1, ZBTB33

Column: Table_5.xls-Table_S5_TF-mRNA_Symbol
Caption: 16 DElncRNA strands, 37 DEmRNA strands, and 20 transcription factors ( Figure 9A and **Table S5**)  Click here for additional data file
Genes (37): ASF1B, ATAD2, CDC45, CDC7, CENPA, CTCFL, DDIAS, DEPDC1B, DLX5, DNA2, DTL, E2F1, ESCO2, FBXO17, GEN1, GRIN1, HELLS, KNL1, LMO1, MCM2, MTFR2, MYOD1, NCAPG, NUF2, ORC1, PLK1, PSAT1, ROBO3, RTBDN, RTKN2, SERINC2, SGO2, TFF3, TIGD3, TMPRSS2, UPK1A, ZNF695

Column: fonc-11-766947.nxml--Gene
Caption: expression with GAPDH as an internal control (26). The primers used were listed in **Table 1**  The primers for select genesAURKABUB1CDCA8DLGAP5KIF2CTPX2AC015849.16DGCR5DUXAP8
Genes (6): AURKA, BUB1, CDCA8, DLGAP5, KIF2C, TPX2

Column: Table_3.xls-Table_S3_module_1-name
Caption: modules and potentially played an important role in UCEC progression ( Figure 5C and **Table S3**)  Click here for additional data file
Genes (121): ANLN, ARHGAP11A, ASF1B, ASPM, ATAD2, AURKA, AURKB, BIRC5, BUB1, BUB1B, CCNA2, CCNB1, CCNB2, CDC20, CDC25A, CDC25C, CDC45, CDC6, CDCA2, CDCA3, CDCA5, CDCA7, CDCA8, CDK1, CDKN3, CDT1, CENPA, CENPE, CENPF, CENPI, CENPN, CENPU, CEP55, CHEK1, CKAP2, CKAP2L, CKS2, DEPDC1, DEPDC1B, DLGAP5, DSCC1, DTL, E2F7, E2F8, ECT2, ERCC6L, ESPL1, EXO1, EZH2, FANCI, FEN1, FOXM1, GINS2, GTSE1, HELLS, HJURP, HMMR, KIF11, KIF14, KIF15, KIF18A, KIF18B, KIF20A, KIF23, KIF2C, KIF4A, KIFC1, KNL1, KPNA2, MAD2L1, MCM10, MCM2, MCM4, MELK, MKI67, MND1, MYBL2, NCAPG, NCAPH, NDC80, NEK2, NUF2, NUSAP1, OIP5, ORC1, PBK, PCLAF, PIMREG, PKMYT1, PLK1, PLK4, POLE2, POLQ, PRC1, PTTG1, RACGAP1, RAD51, RAD51AP1, RAD54L, RRM2, SACK1D, SGO1, SHCBP1, SKA1, SKA3, SMC4, SPAG5, SPC25, STIL, TACC3, TK1, TOP2A, TPX2, TRIP13, TROAP, TTK, TYMS, UBE2C, UBE2T, UHRF1, ZWINT
